Paper: PMC12287791
Source: Rummagene, which extracts columns of genes from supplementary tables. Genes are given as human symbols even where the study used another organism, and not in the table's order.

Column: EHF2-12-2669-s001.pdf-11-Genetic_variant
Genes (6): PLN, FLNC, TMEM43, DSP, LMNA, BAG3
